Source: Rummagene, which extracts columns of genes from supplementary tables. Genes are given as human symbols even where the study used another organism, and not in the table's order.

Genes (14): ABCC8 ARX CD274 CHGA CHGB CPE CXCR4 FGF10 FOXA2 G6PC2 GAPDH GCG GCK GLP1R
Column: 41536_2025_409_MOESM1_ESM.pdf-12-Gene

Genes (17): INS IRX2 ISL1 ITGA1 KCNK1 KCNK3 KRT19 MAFA MAFB NKX2-2 NKX6-1 PAX4 PAX6 PCSK1 PCSK2 PDX1 UCN3
Column: 41536_2025_409_MOESM1_ESM.pdf-13-HNF4A

Genes (9): IAPP POU5F1 PPY SLC2A4 SOX17 SOX9 SST SYP TSPAN1
Column: 41536_2025_409_MOESM1_ESM.pdf-14-GP2

Paper: PMC12122946
